Gene lists read by software from the paper's tables and supplementary files (Rummagene). Names were converted to human gene symbols, whatever the organism studied; row order is not kept.

Genes (6): CD226 CD38 CD4 CD8A KLRK1 NCR3
Column: onci-2-e26218.nxml--NK_cell_activating_receptors

Paper: PMC3812201
